Paper: PMC13051055
Gene lists read by software from the paper's tables and supplementary files (Rummagene). Names were converted to human gene symbols, whatever the organism studied; row order is not kept.

Column: crc-25-0459_supplementary_table_11_suppst11.xlsx-Baseline-Unnamed_3
Genes (479): IDH1 NUCKS1 YWHAZ SC5D PRSS23 MORF4L2 MT-ATP6 CCT4 KIF1C SF1 KIF1A GSN PARP1 SQSTM1 COPA HSPA4 EEF2 CCND1 TTYH3 GRINA CALM1 SLC7A5 SEC31A TM9SF2 HNRNPA0 COL5A1 RPN1 TUBB2B ACTR3 MGAT4B PDIA4 FLRT3 CD276 STC2 PYGB PPP2R1A PTBP1 HSPD1 KHSRP CSDE1 PGK1 CAPZB DYNLL1 SHC1 MAPRE1 DDR1 ANXA11 ETF1 RAB15 MLEC EPB41L1 HMGCS1 HNRNPH1 CRTAP MYADM EWSR1 TIMP3 CTPS1 FLII CD164 CCT2 SLC16A1 STX3 HNRNPU DYSF YTHDF1 SCAF1 UBA1 COL4A6 STRN4 RHOA MAP4 PSMD3 THRAP3 NEU1 ZDHHC7 AP2A1 ITM2B HDLBP TRAM1 SET MRFAP1 FARP1 PDIA6 LAMP1 PABPC4 TUBA1B DAG1 ABL1 ANKRD1 RPL7 CEP170B NCSTN DCTN1 YWHAB SEPTIN9 CNOT12 GPRC5A HNRNPF RPN2 HSPA9 SARAF LRRC8A PGRMC2 LONP1 DIAPH1 CALU EXT1 DVL3 CCND2 GHITM PTGES3 ILRUN RBM8A H2AZ1 STK24 MARCKSL1 GNAS SSBP3 HSP90B1 PTTG1IP UBE2D3 AP3D1 JUP KPNB1 PAPSS1 ATP5F1A NACC1 TMED10 VAT1 ADD1 MIDN SCNN1A YWHAE NONO PSAT1 TOMM20 SLC25A3 SSR3 MICAL1 MEGF8 DDOST PSMD1 ADAM19 COPB1 SRSF3 B4GALT1 ZFAND5 SPINT1 USP22 PODXL AGRN COLGALT1 SACK1H ATXN2L PHB2 PIEZO1 TIMP2 SYNPO EFEMP1 DPYSL3 MRS2 ATP5F1B RAB10 PSMD11 LCP1 COL18A1 SERPINE1 PVR GSPT1 LLGL2 CCT5 HNRNPUL1 GANAB MORF4L1 YBX3 TNC SLCO2A1 PLXNB2 WARS1 CAST CSNK1D PERP HNRNPA1 SND1 PXN LRPAP1 PGD SPATS2L RNPS1 ILF3 MACROH2A1 CDH2 ACSL3 EIF3D STT3A SUN2 SULF2 MARCKS CYFIP1 PTP4A2 PRAG1 SUPT6H GLG1 KPNA2 ACTB TUBB SOX4 LSS CAPN2 LDHA YWHAQ NUCLEOLIN FURIN COLEC12 SREBF2 EIF1 RAC1 SSRP1 ZC3H7B FLOT2 HSP90AB1 MAVS VCP MYRF SPTAN1 VDAC1 ARPC5 CGN DHX9 ACTA1 BASP1 F11R SPARC TPD52L2 TMEM259 LDLR CLSTN1 UGP2 DPP4 UPF1 FSCN1 SMARCA4 ANXA1 HYOU1 RBM3 EPSTI1 CTSB HNRNPM MT-CO1 CDKN1A U2AF2 HSPA5 ALDH1A1 SEC61A1 ANXA5 ARID3A NHSL3 CNDP2 PSTPIP2 PSME3 TSPAN14 TYRO3 COPB2 NAP1L1 SBF1 CDV3 SNRNP200 HMGCR STIP1 HMGA1 HNRNPC RRBP1 AP2B1 NFE2L1 RIPOR1 SCD PTMA YBX1 IARS1 CCT8 MAPKAPK2 TLN1 PCYOX1 KHDRBS1 HNRNPD EIF4G1 SEC24C EIF3H PABPC1 AP1B1 UBQLN1 OSBPL9 DHCR24 LRP10 CAP1 GJA1 ACTG1 ATP6AP1 COPG1 SLC25A23 YME1L1 DDX5 NARS1 EEF1A1 H3-3B SUPT5H ITGB5 SURF4 CCN1 CHST3 ACIN1 CAPN1 ATN1 MAP4K4 NPLOC4 MT-CO3 GDI2 HNRNPR GCN1 GTF3C1 PRRC2A CD24 HSP90AA1 UBAP2L SFPQ CALM2 CPE PDXDC1 FUS ASAH1 CKAP4 TPM3 STRAP FLNA TNFRSF10B LMNB2 OPTN XRCC5 GPC1 BLTP2 SLC44A2 PACS1 EIF4B TCOF1 ST13 MYO1C LIN28A BHLHE40 SLC7A7 MTHFD2 NCOR2 C12orf75 NUAK2 ATP1A1 WWC1 RAB7A EDN1 SUPT16H SEPTIN7 PSAP TPM4 DNAJA1 HNRNPK DNM2 HDAC2 EI24 GDI1 MT-ND1 MSN CERS2 ZYX DGCR2 TCP1 GALNT2 AKT1 RAD23B SNX2 HNRNPA2B1 EPHA2 CDC42BPB MT-ATP8 CCNI LASP1 COL4A2 ACTN4 HNRNPDL DDB1 EIF4H RCC2 ABCG2 ESYT1 SMG5 MT-ND4 TPRG1L CDC42EP3 MFN2 PDIA3 EPAS1 PRPF8 BRD2 GPC3 CCN2 CTTN LRRC59 CNBP HNRNPA3 PLEKHB2 AKIRIN1 SF3B2 VCL PACSIN2 RNF10 FBLIM1 DUSP3 FRZB PLXND1 KTN1 FGFR1 EPHB4 TARS1 HSPA8 SLC2A3 CTNNA1 COL1A1 MICALL1 RAB5B RAN RAB1A INPPL1 PGAM1 VIM LAMB1 JPT2 PCBP1 SLC38A10 ARF3 SLC2A1 GATAD2A BCL2L1 MAGED1 NPM1 DLG5 PLK2 TMED2 PGAP6 CLPTM1 PHRF1 XRCC6 MPZL1 VLDLR ANKRD11 FLNC LAPTM4A GNB1 BZW1 ACTN1 WDR1 RTN4 CCT6A INTS1 TES BAG6 MYL12B MYH9 ARF4 CNN3 SHISA5 PFKP SERBP1 SLC7A8 HSPB8 LAMB2 PLXNA1 EFNB2 ITGA5 VDAC2 CDC42 CORO1C

Column: crc-25-0459_supplementary_table_11_suppst11.xlsx-Baseline-Unnamed_4
Genes (25): ATP1B1 EPCAM ANXA3 DSTN EIF4A2 TMBIM6 CNN2 PTPRF APLP2 APP ACLY SPINT2 VAPA PDLIM1 HMGN1 FASN ATP6V1G1 MTCH1 ERRFI1 CADM1 ARL6IP1 TPM1 CITED2 SDC4 EZR

Column: crc-25-0459_supplementary_table_11_suppst11.xlsx-AT2-BC_interactions-Unnamed_3
Genes (263): PARM1 PAQR8 MT-ND5 ATP8B1 PRAF2 SYNE2 SERPINB9 ROBO2 MYBPC3 MICAL3 MMP2 VPS36 IGSF3 ZNF117 RAC2 GREM1 PWWP3B FOXJ2 TRIM56 THY1 CYP1A1 FZD7 RFLNA SLCO2B1 NPC1L1 SFRP1 PORCN CTPS1 ADGRD1 C2orf72 FGA SLC75A1 SLC47A1 FOXC2 ABCC2 ASAP3 RAB11FIP1 PTPRH KDM4C NPIPB3 MT-ND4 GPR37 FKBP4 CSRNP1 PLA2R1 PCOLCE GPCPD1 MT-ND1 IL20RB GALNT5 FZD2 KLHL5 GALNT17 PCSK5 ECHDC2 LCP1 RNF19B IGSF1 DACT2 ANK2 VCF2 GPC4 ANTXR1 AHSG PTPRN TUBA1A MLXIPL PLCD1 UQCC3 MLLT11 RHBDF2 GLI2 B4GALNT3 HAPLN1 NIPAL4 TM4SF18 GSTA2 C5 LOX NABP1 AKAP1 FRK LIPG NCEH1 EZH1 PDZRN3 NBEAL2 LRRN4 TBC1D2B NRP2 DIO2 AHNAK2 KLB DENND3 MT2A MYCT1 DRAM2 RAB17 GSK3A UCHL1 NODAL SYNE3 ZNF789 ZNF521 WSB1 SERPINA1 TCF7L1 ACTC1 HS3ST1 NIPAL3 LAPTM4B PTOV1 CD109 RELL1 CUBN ABLIM3 CDH8 CRABP2 CALB2 C1orf116 ALDH6A1 RASL10B NR0B1 MSX2 FGL1 ACOX2 GATM OSMR H6PD SOS1 AREG FDFT1 SLC48A1 LBH CREB5 TFPI RAB8B PNPT1 DEAF1 TNIK PROS1 GABRB3 F2 IGFBP3 BNIP5 GATA2 SLC20A2 FEZ1 TTN LAD1 AFP APOB PRKCE NOSTRIN DLAT SPTLC3 FASN MACC1 IGFBPL1 LYST SLCO2A1 COL5A2 EGR1 RPS6KA3 SLC2A14 FLNB ELF3 ID1 PGRMC2 LYPD1 TRIM38 BMP4 PHACTR2 SPTBN1 ENDOD1 IL13RA1 FHDC1 CER1 CITED2 OGFRL1 PDZK1 ACSL5 EMP1 TMEM200B SH3TC1 SYTL4 PDGFRL DIXDC1 RBP4 RGS5 AKR1D1 CTSV RSRP1 GOLM1 FGB RAI2 SERPINB6 CAPN6 TMEM45A GADD45B CCDC68 ITGA11 TFPI2 NPNT PLXNC1 NEDD9 NFE2L3 SLC40A1 UGT2B11 CCDC80 AEN ZNF431 GJB1 OVOL1 SULT2A1 COL8A1 NUDT11 PEF1 ARL13B ENO2 NHLRC3 SCD A1CF PPME1 LRP2 INA FGG MT-CO1 ENPP2 ASPH ADAT2 STK17B CTNND2 SLFN5 ITPR3 CPN1 ID2 MAGEH1 HNF4A DDC DACT1 SERPINE2 MYO1D FBXO48 QPCT ERV3-1 GATA3 NOTCH3 SLC39A5 SSBP3 LOXL2 MYO18B STXBP6 ZNF467 ODF2L DDIT3 MT-ND4L RASSF6 LAMA3 ZFP36L2 VTN OTX2 CDK2AP1

Column: crc-25-0459_supplementary_table_11_suppst11.xlsx-AT2-BC_interactions-Unnamed_4
Genes (15): SPRY2 NEURL1 ZNF19 LIPA CNTNAP2 GABRP ACKR3 PTPRE TCIM COL7A1 AQP3 CA3 SOX2 DGKD PPP1R10

Column: crc-25-0459_supplementary_table_11_suppst11.xlsx-AT2-BC_interactions-Unnamed_5
Genes (5): ANPEP CCND1 HERPUD1 INSIG1 SPP1

Column: crc-25-0459_supplementary_table_11_suppst11.xlsx-AT2-BC_interactions-Unnamed_6
Genes (5): CALR FTH1 TM4SF1 LGALS3 ACLY

Column: crc-25-0459_supplementary_table_11_suppst11.xlsx-AT2-BC_interactions-Unnamed_8
Genes (77): TUBB4A LTBP2 CLSTN2 CATSPERG NOX4 ALDH1B1 COL11A1 SQLE COL17A1 NEFM A2M WNT5B IDH1 KIT DHCR7 PIM1 UNC93A FST MMP9 MPZL2 AEBP1 RNASE1 NOG HSPA5 SELENOP PCDH10 MGLL GSTA1 HMOX1 DPP4 WNT6 ZNF219 LPL CLDN18 DHCR24 ABCG2 LHFPL6 COL1A1 LSS TF CEACAM1 MTTP ARL4A SCEL SULF1 HSP90B1 NLRP7 COL1A2 SLIT3 L1CAM DNAJC22 ABRAXAS1 EDN1 RASGRP1 GDF6 MVP IGFBP5 HMGCS1 ACTA2 MYL3 POSTN TLE4 ADAMTS15 HKDC1 IDI1 MSMO1 PLAT HMGCR MAMDC2 F2RL1 CCN2 ACSS2 TMEM97 CEACAM6 CLDN4 SLC2A3 VIL1
